Paper: PMC8860811
Gene lists read by software from the paper's tables and supplementary files (Rummagene). Names were converted to human gene symbols, whatever the organism studied; row order is not kept.

Column: 10519_2021_10097_MOESM1_ESM.xlsx-Supplementary_Table_1_CSCA-Supplementary_Table_1
Caption: Supplementary file1 (XLSX 277 kb)
Genes (1701): ABAT ABCA13 ABCB4 ABHD14B ABHD5 ABTB3 ACACA ACADL ACADM ACBD3 ACER3 ACHE ACSM2B ACTA2 ACTN4 ADAM12 ADAM33 ADAMTS1 ADAMTS15 ADAMTS5 ADAMTSL3 ADAP1 ADAT2 ADCK2 ADCY3 ADCY9 ADCYAP1 ADCYAP1R1 ADD2 ADGRA2 ADGRL1 ADGRL2 ADHFE1 ADORA1 ADORA2A ADORA2B ADPRH ADPRM ADRA2B ADRA2C AFMID AGBL1 AGL AGPAT4 AGPS AIMP1 AK3 AKNAD1 AKR1B1 ALAS1 ALAS2 ALCAM ALDH1L1 ALDH2 ALDH5A1 ALDOA ALG11 ALK ALKAL2 ALOX5AP ALX3 ALX4 AMN1 AMOTL2 AMZ1 AMZ2 ANAPC2 ANGEL1 ANK3 ANKFN1 ANKLE2 ANKMY2 ANKRD1 ANKRD10 ANKRD17 ANKRD24 ANKRD34C ANLN ANO2 ANTXR1 ANTXR2 ANXA5 ANXA6 ANXA9 AP1B1 AP1S2 AP1S3 APBA1 APBA2 APBB1 APBB2 APBB3 APH1A APLP2 APP APPBP2 ARC ARF5 ARFGEF2 ARHGAP12 ARHGAP24 ARHGAP25 ARHGAP42 ARHGEF11 ARHGEF3 ARHGEF4 ARHGEF7 ARK2C ARL5B ARL6IP1 ARLN ARMC5 ARMCX3 ARPC2 ARPC5L ARPP19 ARRB2 ARRDC3 ASAH2 ASAH2B ASCC1 ASCC2 ASF1A ASIC2 ASIC3 ASPA ASPNAT ASXL1 ATF6B ATG13 ATM ATN1 ATP11A ATP13A2 ATP1A1 ATP1A3 ATP1B2 ATP2B4 ATP5F1A ATP5IF1 ATP5MC2 ATP6AP2 ATP6V0A1 ATP6V0C ATXN7L3 ATXN7L3B AVPR1A AVPR1B B2M B3GAT1 B4GALNT1 BAK1 BARD1 BATF BATF3 BAZ2B BCAN BCAT1 BCL2L1 BCL9L BDNF BEGAIN BEST1 BICC1 BIN1 BKGD BLVRB BOLA3 BPIFB1 BRCC3 BRD7 BRD9 BRINP1 BSCL2 BTBD1 BTC BTG2 BTG3 BTNL9 C12orf71 C16orf78 C1QB C1orf53 C1orf87 C2 C2orf68 C5orf22 C8orf76 C9orf43 CACNA1B CACNA1E CACNA2D1 CACNB2 CACNB3 CACNB4 CACUL1 CADM1 CALM2 CALR CAMK1 CAMK2A CAMK2D CAMKV CAMTA1 CAND1 CAPRIN1 CAPZA3 CARD9 CASK CASP9 CASS4 CBLN1 CBX5 CBY1 CBY2 CCDC122 CCDC13 CCDC166 CCDC171 CCDC184 CCDC197 CCDC28B CCDC61 CCDC62 CCL25 CCNB1IP1 CCND1 CCNG2 CD14 CD200R1L CD38 CD55 CD58 CDC14A CDC14B CDC42BPB CDCA8 CDH13 CDH17 CDH4 CDH6 CDH8 CDK14 CDK16 CDK17 CDK2 CDK4 CDK5R1 CDKN1A CDON CDYL2 CEBPZOS CENPC CENPK CENPT CENPW CEP152 CERS1 CFAP221 CFAP36 CFAP65 CFAP68 CHCHD10 CHD3 CHD5 CHGA CHMP2B CHMP4B CHST10 CHST12 CHSY3 CIMIP6 CIPC CISD2 CIT CKLF CLCN3 CLDN10 CLIC4 CLSTN2 CLTA CLTB CNEP1R1 CNGA2 CNMD CNR1 CNTFR CNTN4 CNTNAP2 COA5 COL13A1 COL24A1 COL4A1 COL9A1 COPS7A COPS7B COQ10B COQ2 CORO1B COX19 COX4I2 COX5B CPA2 CPLX1 CPNE6 CPNE9 CPOX CPSF4 CPSF4L CRHBP CRHR1 CRHR2 CRIM1 CRISPLD1 CROCC CRTC1 CRY2 CRYBG2 CSE1L CSMD1 CSNK1A1L CSNK1G2 CSPG5 CSRP2 CTAGE1 CTAGE15 CTAGE4 CTAGE6 CTAGE8 CTAGE9 CTBP1 CTBP2 CTDSP1 CTNNB1 CTNND2 CTXN1 CUL4B CWC22 CXorf38 CYB5D2 CYB5R4 CYFIP1 CYFIP2 CYP19A1 CYP4F12 CYP4X1 CYP51A1 CYRIB CYYR1 DACT2 DBH DBNDD1 DCAF13 DCAKD DCN DCX DDX19A DDX27 DDX3X DDX3Y DEAF1 DECR1 DENND1A DENND2B DENND2D DENND5B DENND6A DEPP1 DGKE DGKG DHFR DHFR2 DHX33 DHX58 DIMT1 DISC1 DLEU7 DLG1 DLGAP3 DLX6 DMPK DNAH14 DNAJB1 DNAJB12 DNAJB2 DNAJB5 DNAJC15 DNAJC5 DNAJC5B DOCK1 DOCK3 DORIP1 DPAGT1 DPH6 DPH7 DPM2 DPP10 DPP4 DPP7 DPP8 DPY19L4 DRC8 DRD2 DROSHA DTL DUSP1 DUSP18 DUSP26 DUSP7 DYNC1H1 DYRK1A ECI2 ECM1 EDEM2 EDEM3 EEF1A2 EEF2 EFCAB10 EFHD2 EFNA1 EFTUD2 EGR3 EHBP1L1 EHMT1 EHMT2 EI24 EID2 EIF2S3 EIF3D EIF4A1 EIF4E2 ELMOD1 ELOVL5 ELOVL6 ELP4 ELP6 EMC10 EMC8 EN2 ENC1 ENO1 ENPEP ENTPD1 ENTPD5 ENTREP2 EPB41L2 EPHX1 EPN1 EPN2 EPS15 ERBB2 ERBB4 ERG ERLIN1 ERP29 ESCO1 ESR1 ESR2 ESRRG ESS2 ETAA1 ETV3 ETV3L ETV5 EVA1B EVC2 EXOC1 EXOC2 EXOC6 EYA1 EYA2 EZR F2R FAH FAM13C FAM168B FAM181B FAM216B FANCE FASTKD4 FBN1 FBXL3 FBXL5 FBXL6 FBXO10 FECH FEM1C FERMT3 FEV FGF14 FGF7 FGFBP1 FGFR1 FHAD1 FHIP1B FHIP2A FHIT FHL5 FIG4 FILIP1L FIZ1 FKBP11 FKBP14 FKBP4 FKBP5 FLRT1 FLRT2 FMN1 FMN2 FMO2 FMR1 FNDC10 FNDC3B FNTB FOCAD FOXK2 FOXP1 FOXP2 FOXQ1 FOXS1 FRMD5 FRMD6 FRMD8 FRRS1L FRZB FSTL4 FSTL5 FTO FTSJ1 FURIN FUS FUT2 FXYD5 FYN FZD2 GABARAP GABBR1 GABRG1 GAD2 GAL3ST1 GAL3ST4 GALC GALNT13 GALNT2 GAN GANC GATAD1 GATB GATC GBA3 GCA GCN1 GDAP1 GDF1 GDI1 GDNF GFM2 GFPT2 GGA2 GGT7 GHRH GIPC1 GJA1 GJB1 GJB2 GLCCI1 GLDC GLIS1 GLO1 GLRA2 GLRA3 GLRX3 GMNN GMPPB GNAI2 GNAO1 GNAS GNG7 GNG8 GNL3L GNPDA1 GNPDA2 GNPTG GNS GOLGA7B GPATCH1 GPC1 GPC2 GPC5 GPKOW GPM6A GPR137C GPR22 GPRC5B GPRIN1 GPT GPX2 GRIA1 GRIA3 GRID1 GRIK3 GRIK5 GRIN1 GRIN2D GRK2 GRK3 GRN GSK3A GSR GSTP1 GTF2A1 GTF3C1 GTF3C5 GTPBP4 GYS1 H2AC8 H3-3A HACD4 HBA1 HBA2 HBB HBD HCFC1 HDAC3 HDAC4 HECA HERC2 HERC4 HERPUD2 HES5 HEXIM1 HEXIM2 HGF HHATL HIBCH HIPK3 HK1 HLA-A HLA-B HLA-C HLA-DMA HLA-DMB HLA-E HLA-F HLA-G HLTF HLX HMGA2 HMOX2 HMX3 HNRNPAB HNRNPF HOMER1 HOMEZ HPCAL1 HPDL HPS3 HRAS HS3ST3A1 HSD17B10 HSDL1 HSF1 HSPA13 HSPA9 HSPE1 HTR1B HTR2C HTR7 HTRA3 HTT HYOU1 IARS1 ICAM5 IDS IFRD1 IFT74 IGF1 IGF1R IGF2 IKBKG IL13RA2 IL17RA IL6ST ILDR2 ILK ILKAP IMMP1L IMMT INA INAFM1 INMT INPP4A INPP4B INPP5B INPP5E INPP5F INSIG1 INSYN1 INTS10 INTS14 INTS8 IPCEF1 IQCF3 IREB2 ISM1 IST1 ITCH ITGA8 ITK ITPK1 IVD IYD JAZF1 JUN KAZN KCNAB2 KCNC2 KCNC4 KCND1 KCNG1 KCNJ10 KCNJ3 KCNJ6 KCNK1 KCNMA1 KCNN3 KCNQ1 KCNQ4 KCNT1 KDM4C KDM5C KIAA0753 KIF11 KIF2A KIRREL3 KIT KIZ KLHL1 KLHL22 KLHL33 KLRG1 KPNA5 KRT73 KRTAP11-1 KSR2 LAMA2 LAMA3 LAMB2 LAMB3 LAMTOR1 LARP1 LARP7 LCA5 LCOR LDAF1 LDB2 LDB3 LEPR LGALS9 LGALS9B LGALS9C LGI2 LGR4 LHCGR LIG1 LIN28B LIN54 LINGO2 LIPA LMAN2L LMBR1L LMTK2 LNP1 LNX2 LONP2 LRATD2 LRCH1 LRP11 LRP12 LRP2 LRRC20 LRRC32 LRRC4C LRRC57 LRRC7 LRRC8A LRRC8D LRRIQ3 LRWD1 LSAMP LSM14A LXN LY86 LYRM2 LYZL6 MACROD1 MACROD2 MAF MALL MAN1B1 MAN2A1 MANBA MAOA MAP10 MAP1LC3A MAP1LC3B2 MAP3K1 MAP3K2 MAP3K5 MAP3K9 MAP4 MAP4K2 MAP6 MAP7 MAPK3 MAPK7 MAPK8 MAPK8IP1 MAPK8IP2 MAPK8IP3 MAPRE2 MAPT MARCHF10 MARCHF8 MARCKS MARK2 MATN2 MAZ MBD3 MBD5 MBIP MBNL2 MBOAT1 MC5R MCFD2 MCHR1 MCPH1 MCU MECOM MECP2 MED12 MED21 MED25 MED8 MEDAG MEGF11 MEGF6 MEGF8 METTL13 METTL8 METTL9 MFF MFN2 MFNG MFSD6 MFSD8 MGAT1 MGAT5B MIA2 MICAL2 MID2 MIMS2 MINDY3 MIS12 MISO1 MITF MLF1 MLLT10 MLN MMAB MME MOB3B MORN2 MOSMO MPDZ MPPED1 MPZL2 MRAS MRC1 MRPL19 MRPL38 MTDH MTRR MTX3 MYCN MYEF2 MYH10 MYLK2 MYRIP MYSM1 NAAA NAB2 NACC1 NACC2 NAGLU NAGS NALF1 NAMPT NARF NCAM1 NCDN NDRG4 NDST1 NDUFAF8 NDUFB11 NECTIN1 NEK11 NEK3 NELFA NELFE NEMP1 NEO1 NEURL4 NEUROD1 NFATC4 NFE2L2 NFKB1 NFKBIB NFKBID NGLY1 NGRN NINJ2 NIPBL NLGN1 NLGN2 NLRX1 NME5 NMNAT1 NMRAL1 NMRK1 NNAT NOP14 NOP53 NOS1 NPAS4 NPTXR NPY1R NR1D1 NR2E1 NR5A1 NRG1 NRP1 NRSN1 NRXN1 NSDHL NSF NSUN2 NUCKS1 NUDCD1 NUDT1 NUDT10 NUDT11 NUDT15 NUDT19 NUP160 NUP35 NUPR1 OCIAD1 OCIAD2 OFD1 OLFM1 ONECUT1 ONECUT3 OR14J1 OR2AG2 OR2B3 OR2J2 OR2J3 OR2W1 OSBP OSBPL11 OSBPL8 OSMR OTUB2 OTUD7A OVGP1 OXT OXTR P3H4 PACRG PACS1 PAFAH1B3 PAFAH2 PAH PAK1 PAK3 PAK4 PAK5 PAK6 PAMR1 PAPSS1 PARD6G PARK7 PARM1 PARVA PATJ PBX2 PCBP4 PCDH19 PCDH20 PCDH7 PCDHB11 PCDHB12 PCDHB14 PCF11 PCNX1 PCNX3 PCSK2 PCSK5 PDCD4 PDCD6IP PDCL3 PDE1C PDE2A PDE4B PDE4D PDGFA PDK1 PDK4 PDLIM4 PDSS2 PEG3 PELI2 PENK PEX1 PEX14 PEX5L PFAS PFDN1 PFDN2 PFKL PFKM PGBD5 PGCKA1 PGS1 PHACTR3 PHKG2 PHLPP1 PHYH PHYHD1 PI4KA PI4KB PIAS3 PIEZO2 PIK3R1 PIK3R2 PIP4K2B PITPNM3 PITRM1 PJA2 PKDREJ PKIB PLA2G10 PLA2G2D PLA2G6 PLAA PLAAT3 PLAT PLB1 PLCH2 PLD6 PLEK PLEKHA8 PLEKHB1 PLOD2 PLXDC1 PLXNB3 PLXNC1 PMAIP1 PMCH PMEPA1 PMM1 PMPCB PNLIP PNLIPRP1 PNOC PNRC2 POC1A PODXL POLR2A POLR2C POLR3D POLR3H POR POT1 POU3F1 PPARA PPP1R13B PPP1R14C PPP1R16B PPP1R21 PPP1R26 PPP1R37 PPP1R3C PPP1R42 PPP1R9A PPP2R1A PPP2R2B PPP2R2C PPT2 PRDM15 PRDM16 PRELID3A PRICKLE1 PRKAA2 PRKACA PRKCG PRKCZ PRKN PRM1 PRNP PROM1 PRPF8 PRRG2 PRSS2 PRXL2A PSAP PSD3 PSMC5 PSMD11 PSMD14 PSMD7 PSME1 PSME4 PSMG4 PTGDR PTGER1 PTGER4 PTGR3 PTGS2 PTH1R PTMS PTPN2 PTPN23 PTPRS PUS7 PUS7L PYGB PYGL RAB11B RAB11FIP5 RAB31 RAB3A RAB3GAP2 RAB3IL1 RAB6A RAB6C RABEP2 RABGAP1L RABGEF1 RAI1 RANBP9 RAPGEF2 RAPGEF4 RARB RARRES1 RASGEF1C RASSF3 RB1 RBFA RBFOX1 RBFOX3 RBIS RBM10 RBM45 RBMS3 RCBTB2 RCN1 RDH13 RDH14 RECK REEP1 REEP2 RELB REPIN1 RET RGMB RGS17 RGS19 RHBDD3 RHBDF1 RHBDL1 RHBDL3 RHNO1 RHOBTB3 RICTOR RIDA RIMBP2 RIOK3 RIOX1 RIPK1 RIPOR1 RIPOR2 RLIG1 RNASE2 RNASE3 RNF121 RNF139 RNF145 RNF181 RNF207 RNF216 RNF43 RNF5 RNPEP ROBO1 ROPN1L RPH3A RPL13A RPL18A RPL26 RPL28 RPL29 RPL36AL RPL5 RPLP2 RPRD1A RPRD1B RPS14 RPS6KA3 RPS9 RPTN RREB1 RRP15 RSPO1 RSRC1 RTCA RTEL1 RTF1 RUNX1T1 RWDD3 RYR3 S100A13 S100A5 S1PR1 SAMD9 SARAF SASH1 SAT2 SATB2 SAXO1 SBK1 SBSN SBSPON SCAF1 SCAMP2 SCARA5 SCD SCGN SCN2A SCN3B SCNM1 SCNN1G SCP2D1 SCYL2 SDC1 SDC4 SDCBP SDCCAG8 SDF2L1 SEC31A SEC61B SEL1L3 SELENOH SELPLG SEMA3A SEMA4B SEMA6B SEPTIN4 SERBP1 SERINC2 SERPINA3 SERPINB6 SERPINB9 SERPINH1 SERPINI1 SETMAR SF1 SF3A1 SFT2D2 SGTA SH2D4A SH3GL2 SH3GLB1 SHANK1 SHC4 SHE SHISA4 SHOC2 SHTN1 SIAH1 SIRPA SIRPB1 SIRPG SIRT6 SLAIN2 SLC12A6 SLC13A3 SLC15A2 SLC15A4 SLC16A7 SLC17A8 SLC1A2 SLC20A2 SLC22A2 SLC24A2 SLC25A12 SLC25A23 SLC25A42 SLC25A48 SLC30A9 SLC35F1 SLC35G1 SLC39A6 SLC41A2 SLC44A2 SLC48A1 SLC4A8 SLC52A2 SLC5A6 SLC6A1 SLC6A17 SLC6A3 SLC6A4 SLC6A7 SLC6A8 SLC7A14 SLC7A6OS SLFN11 SLFN13 SMAD1 SMAD6 SMARCA2 SMARCD2 SMCR8 SMOX SMS SMYD1 SNAP25 SNAP91 SNAPC3 SND1 SNX1 SNX29 SNX7 SNX9 SOCS2 SORT1 SOX17 SOX5 SP100 SPAG6 SPARC SPAST SPATA24 SPATA31E1 SPATA7 SPIN4 SPINK2 SPIRE1 SPMIP8 SPON1 SPOP SPPL2B SPR SPRED2 SPTAN1 SPTBN2 SRD5A1 SREK1IP1 SRGAP3 SRP9 SRPK2 SS18L1 SS18L2 SSBP1 SSBP2 SSPN SST ST3GAL5 ST6GAL2 ST7 ST8SIA2 STAMBP STARD3 STARD7 STAT5B STAU1 STIP1 STK32A STK38L STK39 STRADA STRADB STRN3 STUM STX17 STX5 STXBP1 SUCO SULF1 SUPT3H SUPT5H SVOPL SYDE1 SYN1 SYP SYT11 SYT14 SYT16 SYT17 SYT3 SYT5 SYT7 TAF1B TAF2 TAF4B TAFA1 TAFA4 TAGLN TANK TAP1 TARBP2 TARDBP TAS2R1 TBC1D7 TBC1D8 TBC1D9B TBCEL TBKBP1 TBP TBX1 TBX20 TBXT TCEA1 TCEA2 TCF25 TCTN3 TDP2 TDRD10 TEAD1 TEX264 TFPI TGFB1I1 TGFBR3 THAP11 THOP1 THRAP3 TIAM2 TIGAR TIMP3 TIPE2 TLCD5 TLE6 TLN2 TLR1 TLR9 TMBIM6 TMCC2 TMCO1 TMEM119 TMEM121B TMEM127 TMEM132B TMEM132D TMEM14B TMEM14C TMEM163 TMEM181 TMEM231 TMEM240 TMEM47 TMEM51 TMEM98 TMX3 TNFRSF1A TNFRSF1B TNIP1 TNS2 TOMM34 TOP3B TOPORS TOR1AIP1 TOR1AIP2 TOX TP53 TP53I11 TPD52L1 TPH2 TPPP TPX2 TRAF2 TRAF3 TRAK2 TRHDE TRHR TRIB1 TRIM11 TRIM27 TRIM3 TRIM36 TRIM40 TRIM46 TRIM48 TRNP1 TRPC6 TRPT1 TRPV2 TSC2 TSHR TSPAN11 TSPAN7 TST TTC19 TTC27 TTC3 TTC7A TTC7B TTI2 TTLL12 TTYH1 TUBG1 TUSC3 TXNDC16 TXNRD1 UACA UAP1L1 UBC UBE2A UBE2H UBE2K UBE2QL1 UBE2V2 UBE3B UBE3D UBR7 UBXN11 UCHL1 UCN2 UCP2 UFM1 UGGT2 UGT2B4 UNC119B UNC13C UNC5A UNC5D UNKL UQCC2 UQCR10 UROC1 USB1 USF2 USH2A USP22 USP24 USP31 USP42 USP9X UTP14A UTP14C UTP6 VAMP2 VAT1 VCP VEGFA VGF VN1R1 VPS13A VPS13C VPS29 VPS37A VPS37B VPS52 VRK1 VTI1A WAC WASL WBP2 WDFY1 WDR13 WDR37 WDR43 WDR45 WDR59 WDR62 WFDC1 WFS1 WIPF3 WWP1 XIAP XPR1 YAE1 ZAP70 ZBTB11 ZBTB16 ZBTB3 ZC2HC1C ZCCHC14 ZCRB1 ZFP36L1 ZFTRAF1 ZFYVE21 ZHX1-C8orf76 ZIM2 ZMAT4 ZMIZ1 ZMYND11 ZNF100 ZNF107 ZNF117 ZNF138 ZNF141 ZNF160 ZNF195 ZNF2 ZNF212 ZNF227 ZNF235 ZNF251 ZNF253 ZNF254 ZNF257 ZNF273 ZNF275 ZNF277 ZNF3 ZNF311 ZNF324 ZNF324B ZNF347 ZNF35 ZNF383 ZNF385B ZNF385D ZNF397 ZNF429 ZNF43 ZNF430 ZNF431 ZNF454 ZNF462 ZNF479 ZNF48 ZNF486 ZNF492 ZNF493 ZNF506 ZNF511 ZNF513 ZNF521 ZNF583 ZNF593 ZNF595 ZNF626 ZNF628 ZNF652 ZNF653 ZNF66 ZNF675 ZNF676 ZNF678 ZNF679 ZNF680 ZNF681 ZNF682 ZNF695 ZNF706 ZNF707 ZNF708 ZNF714 ZNF716 ZNF718 ZNF724 ZNF726 ZNF727 ZNF728 ZNF730 ZNF732 ZNF735 ZNF736 ZNF737 ZNF746 ZNF777 ZNF786 ZNF804B ZNF839 ZNF85 ZNF90 ZNF92 ZNF93 ZNF98 ZNFX1 ZNG1A ZNG1B ZNG1E ZNG1F ZNHIT6 ZNRF2 ZXDA ZXDB

Column: 10519_2021_10097_MOESM1_ESM.xlsx-Supplementary_Table3_up_downDEG-Unnamed_1
Caption: Supplementary file1 (XLSX 277 kb)
Genes (44): ABCC8 B3GLCT BMPER BRINP1 CBLN4 COQ4 DKK1 DKK2 ECRG4 EFNA5 FMN1 GRIN2A IGSF10 KCNAB3 KCNF1 KCNH8 LGI2 MLIP MYOM3 NPAS4 PENK PNLDC1 PVALB RASL11B REC8 SCN1A SCN1B SCN4B SEL1L3 SEMA3E SEMA7A SH3RF2 SLC17A6 SLC24A2 SLC43A3 SPTSSB SYT2 SYT6 TAFA2 TENM2 TENM3 TMEM215 VAMP1 VGF

Column: 10519_2021_10097_MOESM1_ESM.xlsx-Supplementary_Table3_up_downDEG-Unnamed_7
Caption: Supplementary file1 (XLSX 277 kb)
Genes (185): ABCA1 ADD3 ADGRA2 AEBP1 AIFM3 ALCAM ALDH1A2 ALDH1A3 ANGPT4 ANOS1 ANXA2 APLNR AQP1 AQP4 ASIP ASS1 BFSP2 BGN BMP4 BMP5 BMP6 C1QL2 C1QL3 C1S C8G CALB2 CAPN6 CCDC190 CCN3 CD9 CDH1 CDKN1C CEMIP CFAP300 CHDH CHRDL1 CLEC3B COCH COL1A1 COL1A2 COL3A1 COL8A1 COL8A2 COLEC12 CPNE5 CPXM2 CRABP1 CRABP2 CRIM1 CRISPLD1 CRISPLD2 CTNNAL1 CXCL12 CYP26B1 DAB2 DACT2 DAW1 DCN DDAH2 DSC2 DSEL DSP EFEMP1 EFNB1 ELN EMP1 EMP3 EPHX2 FABP5 FAM229A FBLN1 FBLN2 FIBCD1 FMOD FN1 FOXC2 FRZB FZD7 GASK1A GJA1 GJB6 GSTA3 GSTT1 HACD4 HES5 HTR2C ID1 ID3 ID4 IFI6 IGF2 IGFBP4 IGFBP5 ISLR ITGB4 KANK2 KCNG1 KCNG2 KIAA1755 KLF2 KLF5 KLHDC8B KLHL25 KLK10 KRT19 KRT8 KRT81 LAMB1 LGALS1 LOXL1 LRRC10B MCUB MDFI MDFIC MGP MLC1 MMP14 MMP2 MSLN MSX1 MYL9 NEURL1B NGFR NID1 NKD1 NUPR1 OSGIN1 OSR1 OTOR PAMR1 PDE6A PI16 PLPP3 POSTN PRELP PROS1 PSAT1 RAMP2 RARRES2 RASL12 RASSF2 ROBO1 ROR2 RYR1 SCARA5 SEMA3B SERPING1 SFRP1 SFRP4 SFRP5 SHISA3 SHROOM3 SIX2 SLC13A4 SLC16A9 SLC22A1 SLC26A2 SLC5A5 SLC6A13 SOWAHA SPARC STRA6 SVIL TBX18 TGM2 THBD THBS2 THSD4 TIMP3 TM4SF1 TMEM196 TNC TNNI1 TOM1L1 TP53I11 TRIL TSKU TSPO TXNIP VIM WDR86 WNT6 ZFP36L1 ZIC1 ZIC2

Column: 10519_2021_Article_10097.nxml--Gene_symbol
Caption: gene-list associated with aggressive behavior, overlapped at numerous loci. Notably, the down-regulated DEGs shared 2**1**  Up and down regulated DEGs in four-year-old bulls in common with the cross-species comparative analysis (CSCA)Gene nameIGF2PAMR1ROBO1SCARA5SPARCDACT2ALCAMKCNG1TIMP3GJA1ADGRA2TP53I11DCNHES5HTR2CFRZBHACD4NUPR1CRIM1ZFP36L1CRISPLD1
Genes (8): BRINP1 FMN1 LGI2 NPAS4 PENK SEL1L3 SLC24A2 VGF

Column: 10519_2021_Article_10097.nxml--Unnamed_3
Genes (21): ADGRA2 ALCAM CRIM1 CRISPLD1 DACT2 DCN FRZB GJA1 HACD4 HES5 HTR2C IGF2 KCNG1 NUPR1 PAMR1 ROBO1 SCARA5 SPARC TIMP3 TP53I11 ZFP36L1
